Paper: PMC11627398 (part 2 of 4)
Gene lists read by software from the paper's tables and supplementary files (Rummagene). Names were converted to human gene symbols, whatever the organism studied; row order is not kept.

Column: pone.0315219.s005.xlsx-MTF1-symbol
Genes (2361): BTBD19, PYCARD, NDUFAF7, SLC35A3, CCAR1, CYBC1, FRAT1, DUSP15, ALCAM, LEMD3, GSAP, DDN, NBR1, BCL3, MS4A4A, SLC38A9, ITGAV, GK3, ASL, MLLT1, CERT1, HHEX, NPEPPS, LILRA3, PHOSPHO1, TRIM21, PCSK1N, HNRNPU, TUBA1C, SSH2, TLE3, TWF2, APMAP, GFUS, SLC25A39, RAB32, HK3, FPGT, TMX1, WDR20, LIG4, GK5, ACAD8, DHRS12, ZNF700, SOD2, SEC24B, USP48, EBPL, VPS33B, ARMC5, CHUK, DENND3, TGFBR1, USP38, METRNL, HNRNPUL1, CD164, NCBP3, LAIR1, IRF7, CTSS, HEPACAM2, GNPAT, SPINK4, CAPZA2, TFR2, COPA, PLP2, USP30, ZNF12, SMAP1, GBA1, GNG5, USP47, DOK3, STAM, ROPN1L, GLB1, PAG1, TMBIM6, BTBD8, HIPK3, ATP6V1B2, MAFG, SEC16A, JMJD6, SH3KBP1, TTI2, HSPE1-MOB4, RHOG, MMP9, ICAM3, TREML2, TOR1B, NKAP, KEL, ARL3, NRDC, PHF12, MERTK, RALB, FYB1, PSMD13, CA5A, SMIM3, SYTL3, SYCP2, MAML1, ARPC1B, GBP2, UBR5, ABCD3, CLEC4D, ABCA13, VPS35, HNRNPLL, KATNIP, GSKIP, RTN3, H3-3A, RIT1, MMUT, MLXIP, GIT2, TPP1, PIK3CB, CCP110, HSPB1, C2orf68, DMTF1, NUDT5, MAML3, XRCC5, RFLNB, PATE2, NKG7, SAMHD1, TSPAN14, SRP54, TAOK3, RNF145, SUCLA2, GCLM, CPT1C, SBNO2, APBB1IP, SCFD1, ZBTB48, PRMT2IP, ZSWIM9, CCR1, ARLN, HGF, UNC50, PLEK2, AKIRIN2, HOOK3, S100A9, TASL, WDR82, RNF114, RBMS1, SLC71A2, C11orf16, TSPO, CYP4F3, CD274, H2BC5, AIM2, FGR, SLTM, VPS37B, HLA-C, DHRS9, IRAG1, EVI2A, GRB10, CCDC28A, IL10RB, MIMS2, KIAA0319L, KLF6, NCOA2, KL, CPNE3, DGAT2, NIPBL, C6orf120, INTS8, VAV3, LYPLAL1, BPGM, LY75, IDI1, MSRB3, SORL1, PXK, RNPC3, CXCR2, AQP9, HEATR5A, SLC12A9, VWA5A, PPP1R21, NIPSNAP2, ADM, HSPBAP1, RARRES2, RAP2C, TINF2, SQOR, MS4A6A, ALDH2, FGD4, ARG1, FAM194C, TAF9B, RBM5, PSMA7, SERPINA5, BASP1, PROSER1, TFEC, LRRFIP1, KIF3B, PPP4R1, ITGAL, PRKACA, GADD45A, GBP3, ZDHHC6, RAC1, TACSTD2, TBC1D10C, YIPF1, SNX14, SLC20A1, HORMAD1, ATF1, CSF3R, WASHC4, SLC9D1, KIF13A, HAS1, ZNF322, PARP6, PSMB10, C9orf72, ETV4, PSEN1, DEGS1, RPA4, TSLIG1, RAB20, PXN, TSPAN7, HBZ, FCGR1A, CSK, GSDMD, EP300, PPT1, JAK2, TIPARP, SNX20, ANKH, ADIPOR2, HBG1, PGLYRP1, MBOAT1, CA4, FSD1L, IRS2, BCL6, PCYT1A, HSPB9, MAPK8IP2, ZNF106, HPGD, PIK3AP1, GRK1, CR1, CERK, RGL4, TMEM60, THEMIS2, FIG4, WNT10B, IFNAR1, SHCBP1, OMA1, PSMA4, PAPSS1, HLA-B, TYK2, LYST, COMMD2, ARRDC4, IL15, OSTM1, ESRP2, CCZ1B, KLHL5, IL6R, SIRPA, SPOPL, FDPS, PREX1, ACSL4, FADD, SLU7, CYB5R4, DSC2, MFAP1, P2RX1, IGF2R, ZHX2, DYNC1LI1, NABP1, SIGLEC9, GMFB, DPP3, PIWIL4, GALNT1, FBLN2, ZBTB41, RNF13, TERF2IP, FLVCR2, RHCE, IMPA2, UBE2J1, UBLCP1, FAM107B, ILK, HP, HAT1, NUFIP2, ZBED11, PBDC1, MX1, TECPR2, H2AC7, ARPC2, SCT, PGM2, TRIP4, PRKAR1A, RNF149, AFG2B, FAS, MAP2K6, GMFG, PPP1R15B, RFC5, ARMCX3, RUFY2, PDLIM5, EMILIN2, NSRP1, PI16, MR1, ARRB2, RAB2B, TICAM2, EHBP1L1, ACSL5, SLC11A1, NEMF, SEC11A, CHRND, TLR1, ADAMTS3, DOP1B, RNF135, CHST15, NUDT19, ACD, DHRS13, CYTH4, HSPA6, PRAM1, HINT3, LRRK2, HEXB, BLVRB, TDRD9, SRRD, SPTLC2, PGAM1, SEC24A, YTHDF2, RAB5IF, GLMP, ANTXR2, THAP1, CIDEB, TTC32, ZNF354A, PLA2G4A, GGTLC2, ITGB2, IGSF6, UBE2D3, PCOLCE2, INPP1, EXOC8, CXCL1, SLC16A6, MGAM, LRRN3, PTPRC, HLX, TPST2, ALAS2, NIN, SMAD1, BTN3A2, NICOL1, RBM23, SEC22B, NDUFB9, NMNAT1, STEAP4, SACM1L, FAM13B, C16orf54, CA2, SOD1, SCAF8, TACC3, RPS27, HAGH, COCH, PIK3CG, CR1L, MTMR6, SLCO4C1, MARCKS, TDP2, SIRPB1, TBCA, POLK, B3GNT5, PKM, HADHB, AMPD3, UBE2L3, IRAK3, LRTM2, TRPS1, CDKN1B, NFAM1, SOD3, TM9SF1, BCAM, BRCC3, ADAM9, TMEM59, WIPF1, IER3, NAIP, ACAA1, ANKRA2, RRM2B, SERINC1, SLC2A1, UBE4A, CTNNAL1, LBR, BST2, LMO2, BTK, PRR13, F11R, GAB2, TADA2B, LARGE2, TUBA4A, CSGALNACT2, FCGRT, CPPED1, GJA9, ALPL, ANKS1A, WIPF2, SLAMF7, CMTM6, GOLGA5, ABCA1, TNFAIP8, STARD3NL, IL17RA, SPCS3, LILRA6, RNASE2, RAB8A, LTB4R, KCNE3, APH1B, DDX60L, MT-ND6, HSBP1, RAB24, MAN2B1, BORCS5, MYD88, CXorf38, FASTKD3, POR, PLEKHF2, ZNF776, MTDH, OR1F1, CLN5, MILR1, TBL1X, ORC4, TMEM33, IMPA1, S100A6, BNIP3L, SENP7, EPB42, BIN2, DDX41, DOCK8, BIK, SBF2, ARHGEF6, ATP9A, TMEM71, ANXA11, BARX1, SIRT7, ZC3H7A, TSEN34, PPP4C, CDK7, LEPROT, GNAQ, VDR, MXD1, CRK, BID, MAP4K4, STPG3, KRT1, VSIR, GPCPD1, ARCN1, TUBGCP3, SMARCD3, SLC46A3, SLC6A6, LIN37, FHIP1B, PLAUR, SLA, VPS54, TXNRD1, NFIL3, GDI1, CTSZ, ARHGEF40, ZFYVE16, TRAPPC6B, NR3C1, BCLAF3, TTC14, HBQ1, ZNF136, BLOC1S6, RP2, VPS4B, CSAD, YIPF4, SLC35A5, IFITM3, STAM2, ANXA1, NKIRAS1, PILRA, RNF34, TDG, RNF24, COA5, TLCD4, POMP, DPEP2, PDZD8, SLC30A1, ANKRD9, SLC16A1, ORMDL2, MTPN, OS9, FAM177A1, NINJ1, RBBP8NL, SHKBP1, SNX6, RHD, IKBIP, CBFA2T3, PTPN6, ST3GAL6, CARS2, VAMP3, GJD4, DOCK4, TRIML2, TRPM6, KIF1B, EFHD2, CDC123, RHOT1, PLGRKT, NDRG1, GGH, PCP2, DYSF, MLKL, CLEC14A, EBLN2, HIF1A, YJEFN3, ZKSCAN1, RPIA, ST6GALNAC3, SMAP2, JUNB, RPS6KA1, MED4, DIP2B, RGS10, WDFY3, PTGER2, C20orf204, IL18, ART5, PTX3, CSF2RB, ZNF438, MON1B, PGK1, PRELID1, MYO10, CLEC5A, ARL8A, VPS26A, CD44, SPTY2D1, PRM2, ME2, NGLY1, ZBTB34, PBX1, VCF1, MAP3K1, TMEM165, ORM1, FKBP1B, NBPF10, ODC1, GAPDH, TVP23B, YOD1, ASPDH, SLC31A1, SNX10, ANKRD13A, FCGR2A, WIPI1, EPS15, CDC37, P2RY8, ATP6V0D1, XK, NCF1, ARPC5, FAM228B, IGF2BP2, C16orf89, ZNF274, REPS2, JOSD1, NPRL3, GCA, HMGCR, ISCA1, GTF2B, DHRS1, MASTL, PDCD6IP, ANXA3, ACSL1, UGCG, CARS1, VCPKMT, AKAP13, SLC45A4, TIGAR, NDUFB3, VSTM1, HDGFL3, CRNKL1, SLC35E2B, NEIL2, EFR3A, KLF10, CYP1B1, RACGAP1, CKAP4, ZNF814, RPL3L, DHFR, YTHDF3, TMEM185B, ZFAND3, NEK7, PABPN1, TMLHE, LILRB3, S1PR4, FAM217B, FAM53C, CHCHD1, CACUL1, IER5, CASP1, RAD23B, RAB10, TCF7L2, BAZ1A, ALAS1, DHFR2, EPB41, MAP3K5, CIRSR, FBXO38, STXBP5, DECR1, TECPR1, ATG3, RNF139, RIGI, SCP2, NT5C2, TENT2, SAXO4, HK2, RANBP6, ZNF432, TMEM131L, DACH1, ZNF319, DLD, PAQR9, MCTP1, IDS, ARHGEF3, PLPBP, IL18R1, DSE, AK3, USP32, XPO6, ALDOA, USP4, PDK3, ITGAM, MOB1A, CTSD, UBXN2B, MRM1, SLC15A3, BBOF1, USP3, MMP25, ANXA4, PCMT1, SLC4A1AP, MYO1F, RBPJ, ZFP36, RHBDF2, PSMB9, LEO1, KANSL1L, EDEM3, DOC2B, RAB31, GLA, MCL1, IL18RAP, WSB2, C7orf25, PHKA2, ZNF516, EMC2, H2AZ1, STAT5B, NSMF, NADK, PSMB7, RNPEP, THOC5, ADGRE1, RBM47, DNAJC5, GPR52, UMAD1, VPS25, GPR146, CMTR1, DOCK11, TOR1AIP1, EXOSC4, GBE1, HCLS1, LYPLA1, OSBP2, HSPA1A, C1RL, TNS1, UPP1, TREML4, DBI, TUBB2A, TUBA1A, CHCHD7, SMN1, RIN3, RNF213, SAMTOR, LAPTM5, DDAH2, GPATCH2L, PGM1, ACP3, LIMK2, PSMB8, STX12, ACOT9, MGST1, WASHC3, QSOX1, PADI4, LGALS8, KCNF1, ARRDC3, GPR137B, AGTPBP1, ZNF564, OFD1, STAT1, MAPRE1, ZSCAN29, CPQ, ARHGAP9, INAFM1, NNAT, CNIH4, LTF, SLC27A3, TMEM170B, TRIM22, CHMP4A, SLC49A4, ARPC3, ACTR2, RAB11FIP2, ATP6AP1, DR1, DUOXA2, TRIM58, SLC25A44, ADGRE2, FAM178B, RELCH, ATP10D, MAST3, ACSL3, ADAR, OAS1, TMCC2, NCF2, AOAH, YIPF3, INTS12, TMEM168, VPS41, CTCF, CXCR1, CDA, FBXO33, TGOLN2, FUNDC1, APOBEC3A, TLR4, NAGK, TRIB1, WBP4, MAFB, NME6, CTNNB1, RHAG, OSGIN1, NPL, GPR160, LCLAT1, TGFB1, IFI35, CSGALNACT1, SH2B2, COTL1, RNFT1, HLA-G, PHF20L1, CSF2RA, SLC38A2, FOSL2, FGD3, MBOAT2, JPT1, FKBP1A, RBM6, PTPRE, RNF20, USB1, TMOD3, SLC40A1, BRCA2, FAM170A, OSBPL11, RASA2, IARS2, PSMD7, DPF2, CD63, MKNK1, ZNF586, SNX27, CLIC2, STRADB, FAM174A, NHLRC3, RAB14, PARP12, SLC31A2, VCPIP1, GRAMD1A, DERL2, RGL2, RFXANK, BPI, H2BC12, LPGAT1, PPIP5K2, ACAP2, NELFB, FPR2, RPA2, RHOU, ARL5B, PROK2, ATP6V0E1, EVI2B, SLC25A28, APOL6, AGTRAP, SERPINB2, DHTKD1, GCLC, MAP3K8, SOCS3, OPLAH, ANKRD27, SOAT1, SNRNP48, SCYL3, WWP2, LOC102724250, SLC2A3, ENTPD1, BLOC1S2, DDX60, KPNA2, MCEMP1, IL4R, ZNF143, CPNE2, CCPG1, C3orf62, B4GALT5, AHSP, GNS, F5, MAGT1, THUMPD1, SAMD9, PHTF1, MEF2A, SLC71A1, SPECC1L, ATP6V1C1, CYYR1, TAPBP, NTNG2, PPM1M, DERA, BCKDK, C3AR1, SRSF8, RBM42, ATXN1, LENG8, CYBA, RPAP3, TXN, RECQL, SEC61G, PSTPIP1, VRK2, FNDC3B, ATP13A3, NAXD, CLEC4E, LAMTOR2, PNPLA1, LYSMD3, JKAMP, SVIL, APOBEC3B, PLAGL1, ACTR1A, ABHD2, TOPBP1, TRIM56, MAP3K3, VPS37A, UBA3, PRR11, SELL, PICALM, ABHD17A, C8orf76, WLS, SIPA1L2, C5AR1, SLC26A6, CST2, LYSET, SKI, MTMR4, HSD17B11, ETFDH, KIDINS220, ARHGAP4, IRF9, LEF1, IRF2, RTCA, ITGAX, IL1R1, IPO11, ATP11B, MIDN, ASAP1, APC, MFSD1, FAM114A2, CDS2, C8orf44-SGK3, SLC4A1, NCKAP1L, CD82, ANPEP, TMEM154, H2AC17, SLC24A4, MFAP3, ZNF791, GLT1D1, DCPH1, PADI2, STMP1, HSD17B7, PLSCR1, AMPD2, PSMD1, CFAP107, SPPL2A, SLC6A19, CNTRL, S100A16, CDC40, PFN1, MGAT4A, PHGR1, ANO10, COMMD8, PGS1, SNCA, SNW1, MOSPD2, PLEK, RNF141, LPCAT2, FEM1C, TUT7, MITD1, ZDHHC20, MSL2, E2F3, SYNE1, SLC25A40, RGS18, BICRAL, LNPK, SPTLC1, SIPA1, ETS2, GNB1, ENPP7, HCK, ITPRID2, CHMP3, SP110, CDK5RAP2, SDHAF3, RIPOR2, PEF1, PLA2G2D, SLC35A1, FCGR3B, TRPM5, PLXNC1, CCNA1, CTSC, CORO1A, RCSD1, GUK1, GMPR2, PRP4K, SEL1L, DSN1, JAML, RAB27A, CLK4, VTI1A, CACNA1E, ATXN3, ADGRG3, WARS1, ALYREF, GOLGA4, LY96, GRB2, CAP1, BCAS2, IQCE, ANKRD28, IFI16, DNAJB2, CWC22, RNF138, EGFR, ABHD18, STXBP3, G6PD, KIN, CTSA, PRR14, FNDC4, ZCCHC9, IFITM2, SLC67A1, WAC, DPM1, COX8A, VPS9D1, FBXL5, PEBP4, MANBA, ELOC, BCL2A1, CAB39, CNTD1, LASP1, TLR5, FCGR2C, ZBED1, FHOD1, CRLF3, MKRN1, PSMB4, RGS19, TNFRSF1B, IL1B, NABP2, NAT1, STX11, SPAST, PPP2R3C, MTF1, CAPN3, UBE2S, BSG, TRIM38, PTGS2, SPATA25, MSL3, NMI, ADGRD2, ARHGAP27, ELF1, TACC1, TM2D1, SERTAD2, MANSC1, MAVS, C1QB, TBC1D2, KPNB1, PCNX1, MAP3K11, TP53I3, STK10, ADAMTS16, CASP4, SLC51A, SLK, MNDA, RSPRY1, GMNN, SIAH2, FOXN2, TMUB2, CORO2A, NFE2, MSRA, STK3, PEX11B, KANK2, SNX4, MYADM, WDR47, JAK3, ABHD3, ENTPD7, ACTN1, TCF15, TYMP, MAGOH, PTPN12, SOS2, KDM1B, MKKS, SSR1, S100A4, KCTD7, SESTD1, ITM2B, TMEM158, AFTPH, PARP9, MTMR1, SLC12A6, PIGB, HEMGN, LSP1, NLRC5, CARTPT, SSR2, PFKFB2, MINDY3, EIF4H, SLC1A5, PRPS2, HBD, CLK1, RILP, GNB4, TRAPPC10, SRP9, RNASEL, SOX6, SECISBP2L, EMB, SLC28A3, DTX3L, MYOG, BLTP3B, CEACAM21, ZNF587B, ZEB2, MBD4, KCNJ15, GIN1, NRBF2, VOPP1, ITM2A, CUTC, MTIF2, PCDHA9, SMNDC1, FUT7, HSDL2, TP53INP2, ETV6, PAXIP1, LYRM1, PPM1N, ZNF467, PFKFB3, LYN, MSS51, MVP, OSTF1, FERRY3, CMTR2, P2RY14, C1D, KREMEN1, KLK14, NUP153, BST1, KLHL6, TRAPPC12, SMIM5, HELZ, HERC5, AGL, FNBP1, TDRD7, TMEM167A, CNBP, PAM, DPH3, MBD6, PDE2A, ZNF763, ZFAND6, ERCC5, ADIPOR1, ACOT13, TOR1AIP2, LRRC47, S100A11, DENND5A, DENND4B, FXYD3, IL40, PGD, EZH2, BNIP2, RCHY1, OTUD1, TERF1, EPG5, RNF185, UPB1, DAPP1, CLEC2B, AGO4, CST7, CDC73, GYPC, ANAPC4, FOLR3, CPSF3, SNX2, LRRFIP2, ADD3, MCTP2, ADAM10, PIGF, DRC8, SNAP23, PDCD6, ELL, SLC25A37, NBN, RLF, GPSM3, RAB7A, MARK2, CAMKK2, ST13, NCOA7, GMIP, CLDND2, PPID, CCNH, ELMO2, NAPRT, EIF4G3, FMNL1, TENT5C, TBCK, DDIAS, C18orf32, CELF2, GALNT7, UHRF1, SULT1B1, ESAM, ZNF721, SRA1, DPY19L3, ELMOD2, ARL6IP5, TPK1, TCN1, CELA2B, ABCC10, PDHA1, RAB8B, MACROH2A1, NIT1, ATP6V1H, N4BP2L2, PTAFR, CBX1, EIF3L, RPS6KA3, RDH5, AMMECR1L, CSNK1D, OLFM4, TOM1, C6orf89, KDM6B, MX2, GBP1, SLC22A4, CYP4F22, PARP4, PPCS, REV3L, BCAP31, AGXT2, FAR2, CEP192, STK38L, SERPINB1, CD177, ANKRD22, HBM, NEDD4, ERFE, RNF146, APOBR, LAP3, AIG1, CEP19, SAMD14, DHRS7, MFSD11, PELO, KMT2E, IL1A, TRIM52, HMGB2, LCP1, TRIM27, THBD, GTF2H2, SLC61A1, SEMA4A, TYROBP, KLF1, ARID2, FIS1, LDHA, DPP8, INHBA, MED6, SELENOS, DNASE1L1, DOCK5, KIAA0513, HAPSTR1, HARS1, TRMT1L, OSBPL9, CD300LF, KBTBD7, MOSPD1, MAP3K20, IGF2, CHIT1, FCN1, GNAI3, H2AC6, CAPG, ENO1, GALC, ACADM, EVPL, RSKR, DHRS7B, ERICH1, BORCS8, SLC39A5, ARL8B, LCP2, DDOST, PHC2, DTNBP1, H4C4, SPTSSA, TRIQK, UBC, GPI, H4C8, IQCF6, FFAR2, SEPTIN6, ACTN4, C9orf78, ASPH, IL13RA1, NPTN, CMTM4, NIBAN1, PRPF38B, RIPK1, CDC50A, SEMA4D, MYL12B, OASL, XRN1, CD58, RAB33B, KLHL12, TTI1, CLEC12B, FHL2, SIGLEC10, TAP1, IAH1, DNTTIP1, MFN1, ELOVL1, BOD1L1, RETN, PRDM5, GALNT2, RIPK3, HAUS6, TMCO6, H1-10, LAPTM4A, IMMT, N4BP1, PELI1, AKR1C3, PGGT1B, SUCNR1, OLIG1, ZBTB6, TCIRG1, BLOC1S1, DENND10, GYPE, ZMPSTE24, MORC3, RLIM, ATXN2, AQR, ZNF267, IER2, PIAS1, TLR2, HNRNPH2, SLCO3A1, PFKFB4, ATP2B4, H2BC12L, GYPA, ATP8B4, LTK, ABCB9, HPS5, PATL1, ADRB2, SHISA5, ANKRD6, DLK2, GOLGA6L4, BTNL3, ATP6V1A, NDUFAF1, LBH, SERPINA1, SYTL1, TSPO2, ZNF217, TTC9C, SON, BMX, CARD16, STOM, DIAPH2, DNAJC13, CAMK2G, SLC8A1, UGP2, RAB13, DCAF12, RC3H1, PPP1R12A, UBQLN2, TLR6, GBP5, ADAD2, IGFBP7, CD48, RBM7, CEPT1, FBXO9, MBNL3, PI4KA, YWHAB, SENP6, CBX3, CHMP5, MICAL1, EGFL8, RAP1GAP, CAPN1, ITGA7, ZNF623, PCDHB12, FPR1, SEMA6C, RAB3D, SLC36A1, GPANK1, TAF13, GLIPR2, XRCC4, ELF4, LPXN, TSPAN5, VMP1, AKAP19, GK, NRN1, P2RY13, KLHL2, BTBD10, TTC13, SMOX, UBE2D1, RAB1A, TRIM33, MYBL1, TNFRSF10C, IFI30, NUMB, PPTC7, SMIM15, PLEKHM3, MYO18A, RASA1, NEU1, ARFGEF1, CHPF, SPAG1, ARFGAP3, NEDD1, MICU1, AGFG1, SESN2, CCDC126, VNN2, PLEKHG1, G0S2, SH3GLB1, LAMTOR3, ARHGEF37, MYOF, FCAR, ZNF684, CEACAM1, XAF1, WNT1, DCP1A, ARL11, CTNNA1, CASP5, UBE2R2, FAM110B, CHD1, POLI, PI3, ARID4A, CPD, KDM2A, ZSWIM6, LRIF1, FES, CD46, SRBD1, MSRB2, HDAC4, CDK5RAP3, C2orf69, GRN, GM2A, IGFALS, LILRB1, DMTN, FKBP15, RRAGD, WDR41, GALNT4, RMND5A, HLA-F, LILRB2, SELPLG, IRF2BPL, PTPN18, NCSTN, TM9SF2, NFU1, PLXDC2, AZI2, SRGN, CHMP2B, PSMD12, ABRACL, TMEM260, EXOC1, KLHL8, CENATAC, FAM20A, PRKCD, NOD2, ST8SIA4, MAN2B2, ALOX5, ACOX1, CCDC69, MYOZ1, PYROXD1, KANSL1, FAM32A, STXBP2, FAR1, CHKB, ZYX, ARID5A, TNFSF10, F8, ERLIN1, PIM3, PPCDC, BLOC1S5, RAC2, GNAI2, EXOC6, FBLN7, KLC3, UBE2K, CD55, PYGL, SCAF11, SUMF1, C1GALT1C1, TSNAX, PPIL4, SPRTN, SLC9A8, PSTPIP2, FGF13, TRIM6, GJB6, MRC2, STIMATE, ERO1A, FCGR3A, NMRK1, CTR9, ZNF780A, KLF7, SAT2, IFNGR2, VGF, CEACAM8, FAM8A1, IL1RN, SPI1, UEVLD, NSUN7, C1orf162, ZFP36L1, MYL12A, CYBB, APLP2, RUNDC1, SLC14A1, TTC9B, SUSD6, RFESD, DMXL2, CREB5, TIMP2, NUDT4, MSRB1, QTGAL, ASPHD2, TMF1, CA1, NBEAL2, FKBP5, BRD2, HDAC1, LAMP2, CPT2, IFNAR2, COG3, IRAG2, SH2D3C, NANS, LITAF, PHF21A, AP1B1, ASAH1, APPL2, REL, SAA1, PHACTR2, RUMY1, CBLL1, SMPDL3A, SSC5D, UBE2E1, ALOX5AP, TMEM255B, VAV1, SLC2A14, MISP, SLPI, PIGA, CKLF, SSBP3, KCNJ2, RALGAPA2, ZNF341, GOLPH3, H2AC8, HLA-E, CRBN, TAOK1, SASH3, EHD1, PROZ, DRAM1, LMBRD1, PHF11, IFRD1, KYAT3, SSH1, RTN4, LRRC57, DNAJC3, AGPS, RFX2, GLRX5, PSME3, UAP1, SRSF4, WBP1L, MICB, ATL3, SCPEP1, PCDHA10, ERLIN2, ASCC2, KLHL7, RUNDC3A, CMC1, COP1, ADAT1, BAZ2B, PPM1B, ZMYM5, RNF44, FBXW2, PUS3, GALNT14, MYL4, SGMS1, SIGLEC5, EDEM2, CFP, DENND6A, TNFAIP6, H2AC18, S100P, GYPB, TIFA, SIRPB2, FLOT2, CEP135, METTL9, GAPT, PSMD6, TUT4, BATF2, XIAP, PKN2, SRARP, LGALS3BP, TCAP, SGTB, CLIC1, LAMTOR5, SRPK1, YIPF5, PRPF38A, SFT2D2, ZUP1, COX15, SDHC, SELENBP1, CANT1, KRTDAP, H2BC9, RBMXL1, GYG1, NFKBIZ, MACF1, TMEM86B, GLRX2, YWHAQ, SKAP2, CYP4F2, CNPY3, TM7SF3, BMAL1, TENT4B, IDNK, MED29, JAG1, CHPT1, SLC26A8, ZMYM1, FRAT2, FAM193A, RMI1, GGNBP2, ZNFX1, GET1, MAP7D1, STX7, ZFYVE26, TANK, UBE2L6, VAMP4, GLTP, IDH1, LCN2, GLRX, TM2D3, CASP3, FBXL20, CAT, RGS3, DDX39A, ZNF654, MKLN1, SAMD9L, IL1RAP, ITCH, ZNF189, TPD52L2, SRI, MMADHC, ABHD5, ST6GALNAC4, PNPLA6, VEZF1, SORT1, DNAJC6, HMBS, CCDC47, LIN7A, CD302, IL1R2, ATF6, RAP1GAP2, KLHL28, TM6SF1, NME8, PPP1R3D, ABAT, KATNA1, RNASE3, TBC1D8, CLEC4A, ANKRD55, ZNF350, H2BC21, EAF1, ZNG1A, DGAT1, ZNF468, CDC42EP3, NQO2, SDF2, ARSB, CHMP2A, GMCL1, IL2RG, KIAA0040, SLC6A16, HOXD11, HIBCH, QPCT, NLRP3, FERMT3, LACTB, KCNE1, PLIN3, ADORA2A, GNG10, UBR7, PSMB3, DUSP3, CYRIA, ZYG11B, DEK, TIPE2, VNN1, IFITM1, DUSP22, EAPP, PTEN, COLGALT1, RBP2, NLRP12, SLC16A5, MTX1, CAST, ZDHHC7, PLEKHO2, ZXDC, TTC8, TLCD3B, GOLGA1, FFAR3, TRIM25, ANKHD1, GALNT3, LMNB1, SLBP, DCLRE1C, ANXA5, FBXO6, SMCO4, TNFSF13, SNAPC2, NXF1, IQGAP1, PSMC6, PRKAA1, PLBD1, TOB1, CEP350, KDM3B, FAM168A, WDSUB1, MINDY2, NDUFS2, RAD23A, GPR27, MMP8, KGD4, RPS6KC1, CCDC71L, LCOR, PPP1R3B, RALA, PLD1, WDR37, DPM2, TRIM34, ABHD13, PAF1, INPP5D, MICALL1, WSB1, RILPL2, APAF1, CEBPD, BRI3, RSBN1L, SH3BP2, KRCC1, MAPK14, ARPC1A, EGLN1, ANO7, SIGLEC7, LRG1, SHOC1, ANP32A, LRRC4, ACVR1B, CISD2, UBL3, OPTN, ATP6V0B, LAMP1, TMEM69, SLC37A3, TMED7, ZNF200, MICU2, LRPAP1, MXI1, BORCS7, SYK, CD38, OTULINL, MINDY1, RASGEF1A, RASSF2, FLOT1, CAMTA2, SLC6A8, FGL2, ATG16L2, NFKB1, CHD8, QNG1, CD59, RUBCNL, CUL2, ERI1, NIPSNAP3A, FANCL, FMR1, CNEP1R1, PTBP3, ANP32E, ABCA5, RAB9A, HERPUD2, IFNGR1, MSL1, OAT, TEFM, TMEM167B, TMEM123, TRAK2, S100A12, LASP1NB, RTP4, CD14, HARS2, CD53, PDGFC, SEPTIN7, ICE1, BCL2L1, GPR84, AKAP10, EXT1, ADAM8, HIP1, CUL3, CFLAR, MTM1, TSPAN2, LILRA2, ZNF587, XRN2, KLF5, NT5C3A, RBCK1, NLRC4, TMT1B, TBXAS1, TNFSF13B, MIA3, MGME1, NCF4, TSHZ3, UBXN7, FSAF1, ACKR1, ARID3A, C2orf76, GCH1, ABHD16B, DYNLT1, RAB11A, ATP11A, ATG7, SLC9A6, GAS7, FBXO3, RNF4, SESN3, DNAJB6, KRT86, SEC24D, MEGF9, OSCAR, BTN3A3, ZDHHC19, SETD1B, KIAA0232, TMEM140, RNF111, SNX18, LYSMD2, TGFA, LRRN1, SP100, SLC17A5, HMGXB4, GPR65, GMPR, HDGFL1, SDHAF2, AP1G1, NSFL1C, DDX59, CLEC1B, RNF144B, ALPK1, IMPDH1, SLC22A15, CD93, SECTM1, HYCC2, CCDC112, ZNF652, CDADC1, RAF1, TBK1, ARHGEF12, SCO2, RAB5C, MCMBP, TMEM120A, INSIG2, DUSP11, SPCS1, TBCEL, HTATIP2, MGRN1, NUP58, PSAP, AGA, SHOC2, LST1, ITPRIPL2, RBM22, TLR8, SAMSN1, CTBS, ZNF281, CARD6, STK11IP, PAFAH1B1, DUSP18, CYFIP2, RASSF3, TLR10, TET2, RMDN1, VIM, AZIN1, CMTM2, TNFRSF1A, NCOA1, ZNF230, KMT5B, TAF12, B3GNT3, TMED10, AP5B1, TNPO3, MT3, PLAC8, GIMAP2, IRF1, CIB1, CTDSP1, ANKRD17, GALNT9, CHSY1, CUX1, GALNS, HBE1, CEBPB, STING1, KIAA0930, ADCY3, PAN3, RBM10, INTS6L, MTHFD2, AMZ2, HPSE, RNF166, HAUS4, HS2ST1, DHX16, EIF4E3, PACSIN2, MFF, FCER1G, ACER3, ABCG2, GSTK1, STN1, PPP1R18, DDX23, PECR, CARMIL3, TIMP1, PIP4P2, MARK3, PRPF3, FECH, IFIT2, OSBPL2, C2CD5, TMOD1, MVB12A, COPB1, SEPHS2, STX3, PECAM1, DNAJA4, LXN, ZBP1, SEC23B, NPC2, PTTG1IP, ARHGAP26, ATP7A, MTURN, GRPEL1, CYSTM1, HENMT1, PRPF8, LPIN3, NAMPT, SYF2
